Paper: PMC8134566
Source: Rummagene, which extracts columns of genes from supplementary tables. Genes are given as human symbols even where the study used another organism, and not in the table's order.

Column: 41598_2021_89834_MOESM2_ESM.xlsx-metrics-Gene
Caption: Supplementary Information 2
Genes (181): SP1 RGS3 MAPK8 MSH6 FBXW7 SRC HOXA9 EGFL7 L1CAM MET KDM4A TREM2 IKZF1 PIK3R2 YY1 MAP2K1 TGFBR2 SOCS1 FUT8 VHL CASP8 FLOT2 PPARA BCL2 MYC CD44 APAF1 CRK MERTK TP63 FOSL1 ZEB2 PDCD10 TOM1 LRP6 FZD6 DAXX BMPR2 MYCN PRKD1 BIRC5 IL6R CCND1 NFIB DMAC2L GATA4 ANP32A PDGFRB SMAD7 RNF2 SLC7A5 MSN RCAN1 TRAF7 HIPK1 GALNT7 VEGFA GFRA3 RHOA PDGFRA RAD51 TCF7 ADAM9 NOTCH1 PTPN7 ISCU NFKBIA LRRFIP1 ANKRD46 PTEN CRKL E2F3 CDK2 PPP1CC KRAS IL12A FASLG KCNH2 IGF2BP3 RAD21 PTPN13 TEK TWF2 SIRT1 DNMT3B BCL2L11 IGFBP2 CDK6 WNT1 ZFPM1 XIAP STAT3 JAG1 ZNF217 NTRK2 MAGEA3 PLK2 LASP1 BMI1 LPAR1 HPGD MYLK FN1 PDCD4 TPM1 SNAI1 FLT1 GAS1 MDM4 FOXO1 NR1H4 PTPN14 PIK3R1 MAP3K9 BTG2 RHOU TUBB3 SH3PXD2A DUSP10 TIMP3 INHBB HNF4A DNMT1 PIK3CG HNF1B CADM1 ROCK1 MAGEA2 POU5F1 HDAC1 SPRED1 DDAH1 SMAD4 MAP2K4 MAGEA12 AXL SERPINB5 NLRC5 IRS1 RHOB SOX2 RASGRP1 FOXO3 DLL1 EZH2 SOCS6 SERPINI1 SIRT7 PIN1 GDF5 NOS3 BTC DNMT3A SMARCA4 KLF4 SOCS5 RND3 DNM1L RASA1 TWF1 HMGB1 MSH2 KLF12 CDK2AP1 NOTCH2 MTAP PITPNC1 MYB CCL8 CD69 EDNRA MAGEA6 ATG4B AGTR1 ADAM12 RECK DUSP1 EIF4A2 SOX5 ETS1 ZEB1
